Gene lists read by software from the paper's tables and supplementary files (Rummagene). Names were converted to human gene symbols, whatever the organism studied; row order is not kept.

Genes (177): PPFIA4, GJB6, TXNRD3, KLK14, CXCL13, BMP7, MFAP2, PSME1, RCN3, MX1, UBA7, MPEG1, MICALL1, PLCD1, ADAR, IFI35, CALML5, EIF2AK2, DENND1C, C3, CRY2, TRIM21, LYG1, ZC3HAV1, COL5A1, DCAF11, STAT1, COL14A1, NCKAP1L, FKBP8, COL5A3, IRGM, SERPINB7, FSTL1, WSB2, TMSB10, FMO1, PER1, ADD3, NID1, LGALS3BP, AKT1S1, PDLIM4, TJP3, ADGRD1, XPNPEP2, SLC6A9, TMEM119, DHX58, TPGS1, SLC5A9, COL1A2, KPRP, CCDC167, PI16, PLEKHG6, THY1, AVPI1, GP1BB, HERC6, MRC2, NREP, IFI27L2, ABCD2, CRISPLD2, SP110, TNFRSF21, MRC1, ISG15, STAB1, TEF, CST3, ITPKC, STOML1, CCDC80, LOXL1, PLD4, ETV4, HLA-DRA, SERPINF1, NMI, MMP9, FCRL2, TENT5C, HLA-DMA, UBE2L6, LAMB2, C6orf15, LGMN, MITD1, ADGRG1, VWA2, COL3A1, HAL, MTHFD1L, CDSN, ALOX12B, CKM, SELPLG, BGN, KLC3, LSP1, PRELID1, IRF7, MAFF, LYZ, CES2, S100A4, CCND1, TGM1, CD163, BMAL1, OAS1, GBP5, FLT3LG, PKP3, RIGI, AQP3, PLAC9, LY6G6C, TPRG1L, DOK2, CNBP, DAB2, CLEC2D, CXXC5, IRF9, ITGBL1, LYPD3, RTP4, CLDN23, IFIT3, C1QC, DPT, F13A1, ID4, ITPKA, RORA, IRF8, C1R, SCD, STMN3, PSME2, HLF, COL5A2, DDX24, IGFBP3, EIF6, DBP, HSPB1, OGFR, PKIA, UCP3, NEURL1B, NELL2, LGALS1, CSF1R, SH3GLB2, PARP9, CENPB, ALDH3A1, PARP12, TRH, MAFB, FBN1, TUBA4A, NKPD1, DTX3L, ANTXR2, SHFL, CXCL14, LAPTM5, PML, TNS4, STAT2, LUM, ELN
Column: mmc2.csv--hsapiens_homolog_ensembl_gene; mmc2.csv--hsapiens_homolog_associated_gene_name

Genes (160): RORA, TMEM119, HOMER3, MFAP2, COL5A3, NREP, COL5A2, DTX3L, PER1, CRISPLD2, GBP5, ANTXR2, ISG15, SCD, LOXL1, LUM, ADAR, ADD3, FBN1, ETV4, STAT2, HSPB1, ITGBL1, CRY2, TNFRSF21, NELL2, MX1, TEF, IRF8, DENND1C, MRC1, COL5A1, SHFL, PLD4, IGFBP3, GP1BB, OAS1, XPNPEP2, F13A1, NEURL1B, BGN, MX2, MICALL1, LGMN, CCDC80, KLC3, CST3, COL3A1, SLC5A9, ALDH3A1, CCDC167, CENPB, ADGRD1, KPRP, TPGS1, TNS4, NKPD1, RTP4, IFIT3, FLT3LG, LGALS1, UBE2L6, ID4, CALML6, LYPD3, CXCL13, MRC2, LYG1, GJB6, HLF, DHX58, S100A4, MITD1, MAFF, ITPKC, PLCD1, SP110, COL1A2, PI16, MAFB, SH3GLB2, LYZ, WSB2, AQP3, VWA2, NID1, PKIA, OGFR, CES2, PARP9, TXNRD3, CSF1R, ABCD2, DBP, C1QC, TMSB10, AKT1S1, MTHFD1L, NCKAP1L, TRIM21, CXXC5, CXCL14, TRH, SLC6A9, STAT1, KLK14, STMN3, SELPLG, DAB2, ZC3HAV1, IFI35, TENT5C, LAMB2, TJP3, RIGI, UCP3, PPFIA4, CNBP, DOK2, PARP12, PKP3, EIF6, RCN3, THY1, DPT, ADGRG1, PLAC9, FMO1, HERC6, FSTL1, MMP9, PRELID1, STOML1, BMAL1, LAPTM5, HAL, CKM, BMP7, NMI, UBA7, ELN, FCRL2, FKBP8, CCND1, COL14A1, PDLIM4, AVPI1, PML, STAB1, IRGM, TUBA4A, MPEG1, EIF2AK2, ITPKA, C3, TPRG1L, SERPINB7, LGALS3BP, PLPP3, ALOX12B
Column: mmc2.csv--orthofinder_human_gene_names

Genes (187): OAS1, TMEM119, PLPP3, TXNRD3, RNF31, SPRR1B, TRIM21, MPEG1, ALDH3A1, C1R, FBN1, GBP5, BMP7, PLEKHG6, TEF, TUBA4A, CST3, PSME2, CRIP1, FCRL2, LAPTM5, RCN3, STAT1, BGN, LGALS9, SP110, S100A4, PRELID1, MFAP2, LY6G6C, GJB6, DAB2, ADGRD1, DHX58, MMP9, NEURL1B, LGALS1, SLC6A9, CXXC5, RIGI, C3, SELPLG, PARP9, IDS, LOXL1, XPNPEP2, PARP12, PDLIM4, AQP3, STAB1, LYPD3, TPGS1, IFI27L2, COL5A3, ETV4, SLC5A9, IFITM2, LAMB2, COL5A2, DDX24, ITPKC, KPRP, CCDC80, DBP, IFIT3, CXCL14, DOK2, MITD1, CDSN, LYG1, IFI35, CENPB, NREP, ALOX12B, NELL2, MRC1, FMO1, ITGBL1, MX1, PKIA, UCP3, UBE2L6, RORA, TGM1, CCND1, MRC2, DPT, TMSB10, TNS4, RTP4, PLD4, ADD3, IRGM, MTHFD1L, TNFRSF21, CSF1R, GP1BB, LSP1, NID1, HLA-DMA, COL3A1, TJP3, LGMN, STMN3, CNBP, ZC3HAV1, SERPINB7, IRF8, NMI, PSME1, STAT2, WSB2, NKPD1, OGFR, EIF2AK2, FKBP8, CRY2, MAFB, TRH, CCDC167, COL5A1, AVPI1, IGFBP3, HAL, FSTL1, MX2, PLCD1, F13A1, HOMER3, UBA7, MAFF, SH3GLB2, PLAC9, IRF9, COL1A2, PER1, NCKAP1L, HLF, CLCNKB, SERPINF1, HSPB1, TAP2, TPRG1L, PML, DENND1C, PI16, MICALL1, LUM, TENT5C, VWA2, CD163, ITPKA, LGALS3BP, HLA-DRA, DTX3L, AKT1S1, HERC6, PKP3, STOML1, COL14A1, ELN, CES2, CXCL13, DCAF11, SCD, CLEC2D, ABCD2, CLDN23, LYZ, EIF6, ISG15, BMAL1, ADGRG1, ANTXR2, IRF7, SHFL, ADAR, KLK14, FLT3LG, C1QC, ID4, CKM, THY1, PPFIA4, KLC3, CALML6, CRISPLD2
Column: mmc2.csv--GSEA_name

Genes (27): HLF, C3, POF1B, ARRDC4, PLS3, UHRF1, MRPS16, CXCL14, NPEPPS, BMAL1, TNS4, PJA2, FGFBP1, CCND1, CA12, ATP5ME, PPP2R2A, ANGPTL7, TEF, ALB, AACS, MVK, EXOC5, SPHK2, TPPP3, MARCHF7, DBP
Column: mmc3.csv--hsapiens_homolog_ensembl_gene

Genes (33): PLS3, MRPS16, MARCHF7, ATP5ME, EXOC5, SPHK2, MT-ND4L, PPP2R2A, MT-ND5, MVK, CCND1, MT-CYB, BMAL1, MT-ND2, HLF, CXCL14, ALB, ARRDC4, MT-ND4, FGFBP1, NPEPPS, TEF, TPPP3, CA12, TNS4, MT-ND1, UHRF1, POF1B, C3, DBP, AACS, PJA2, ANGPTL7
Column: mmc3.csv--hsapiens_homolog_associated_gene_name

Genes (34): PLS3, MT-ND4L, UHRF1, PPP2R2A, ARRDC4, BMAL1, PJA2, TNS4, FGFBP1, ALB, AACS, SPHK2, MT-ND2, MT-ND1, MARCHF7, CCND1, CCND2, MVK, POF1B, MT-ND5, TPPP3, DBP, MT-CYB, CA12, MRPS16, ANGPTL7, MT-ND4, ATP5ME, TEF, HLF, C3, EXOC5, CXCL14, NPEPPS
Column: mmc3.csv--orthofinder_human_gene_names

Genes (35): DBP, ARRDC4, MT-ND1, PJA2, BMAL1, POF1B, ALB, MT-ND5, CCND1, MARCHF7, TEF, C3, MT-CYB, TNS4, FGFBP1, SPHK2, CA12, AACS, MT-ND2, ATP5ME, NOL12, NPEPPS, ANGPTL7, PPP2R2A, MRPS16, UHRF1, CXCL14, EXOC5, PLS3, CCND2, MT-ND4, MT-ND4L, MVK, HLF, TPPP3
Column: mmc3.csv--GSEA_name

Paper: PMC11326933
